Gene lists read by software from the paper's tables and supplementary files (Rummagene). Names were converted to human gene symbols, whatever the organism studied; row order is not kept.

Genes (15): CALM2, EPCAM, FBXO11, FOXN2, GTF2A1L, KCNK12, LHCGR, MCFD2, MSH2, MSH6, PPP1R21, STON1, STON1-GTF2A1L, STPG4, TTC7A
Column: jitc-13-9-s002.xlsx-Suppl_Tab2-Unnamed_1

Genes (25): BTNL9, CHCHD3, DIAPH3, FBXO11, FOXN2, GPR19, HSPBAP1, KCNJ12, MAP2, MEX3C, MOV10L1, NAV3, NRG1, PELI2, PHF14, PPP1R21, RNF141, SLCO4C1, SOX11, STON1, TEX26, TFAP2C, UGT2B11, UGT2B4, USP10
Column: jitc-13-9-s005.xlsx-Suppl_Tab5-Unnamed_13

Genes (11): CALM2, FOXN2, FSHR, GTF2A1L, LHCGR, MSH2, MSH6, PPP1R21, STON1, STON1-GTF2A1L, STPG4
Column: jitc-13-9-s007.xlsx-Suppl_Tab7-Unnamed_3; jitc-13-9-s007.xlsx-Suppl_Tab7-Unnamed_12

Genes (6): FOXN2, GTF2A1L, LHCGR, MCFD2, PPP1R21, STON1-GTF2A1L
Column: jitc-13-9-s011.xlsx-Suppl_Tab11-Unnamed_1

Genes (5): FSHR, MSH6, PPP1R21, STPG4, TTC7A
Column: jitc-13-9-s012.xlsx-Suppl_Tab12-Unnamed_9

Genes (7): ABO, ALDH2, CD274, CD47, ERCC1, LEP, TLR4
Column: jitc-13-9-s015.xlsx-Suppl_Tab15-Unnamed_7

Paper: PMC12406856
